Paper: PMC7091537
Source: Rummagene, which extracts columns of genes from supplementary tables. Genes are given as human symbols even where the study used another organism, and not in the table's order.

Column: 2345970.f1.xlsx-Supplemental_Information_2-Protein
Caption: Supplemental Information 1: 656 components of SWT. Supplemental Information 2: the proteins which could interact with the components of SWT. Supplemental Information 3: 60 breast cancer-related targets  Click here for additional data file
Genes (2273): SLC22A10, SLC7A8, PGS1, COPS3, RAD23A, TRAPPC4, CCR7, ADH4, ABO, TIAM2, RXFP1, CXCL13, ACTB, ATG12, NOS3, ATF3, NTSR1, RPL5, MYBBP1A, CCR10, GSTM1, GNAS, SLC22A6, UPRT, KCNA5, RBP2, RAB1A, CARM1, NUF2, CPT1A, SLC6A19, COLGALT2, ADH1A, FPR1, MBD4, ENPP7, DYM, ABCG1, CYP2C18, GMNN, LBR, GSK3B, HMGCS2, PLA2G2A, ARSF, VEGFA, RPL23, RPS6KA2, CXCL16, PPP3R1, ELOC, KYNU, TCN1, RAB9A, PEX7, CYSLTR1, SRPK3, GIPR, PCLAF, RPS6KB2, IL1B, CHIA, TFB1M, SLC28A3, RNASE2, L3MBTL2, LARS2, PLCB4, CXCL10, CHML, ALOX5AP, COL10A1, COL1A2, NIN, PLEKHA1, SLC22A11, ZDHHC9, CTRL, SLC44A1, HSPD1, SERPINA1, ADRA2A, MTRR, CHM, CCKAR, FASN, UQCRC2, CHRM2, CA2, THAP3, PLA2G12A, ICAM1, BMAL1, OGDH, CXCR6, TOP2A, SEC14L5, HIBCH, RNF4, TM7SF2, ADH1B, NNT, HOMER1, RXFP3, MYC, VAMP3, AP4S1, RAC2, GNRH1, RTKN, TYRO3, MED14, NCAPH2, APOBEC3F, CYP3A43, LIPT1, MED15, FABP1, DIABLO, ACBD7, PSMD8, CNR1, FRA10AC1, MTHFS, F5, NSDHL, PSMD3, LCN9, LSM5, UBB, GHDC, CCL27, STARD3NL, TF, DRD4, FOLR3, CDK1, HDAC1, HPR, SMPD2, ARHGEF25, CXCR1, KARS1, XCL2, DGKD, TK2, GRHL1, PTH, BHMT, CHRNA2, STRA6, FN1, IARS1, ADCY1, PGAM2, IQSEC1, CCR1, SLC35A2, AMT, CETP, CCND1, ID2, LPAR1, PDE4B, TNFRSF21, ATM, AKR1C1, FYN, H3-7, SLC2A5, NMT2, RAP2B, EMG1, CERT1, HMGCR, HSD17B10, CASP3, RHOC, RTCB, YAP1, SLC16A10, SDHB, CLPP, PSMC3, LTB4R2, RNASEL, APOE, EDN3, TYR, PSMB4, CTSL, SLC22A1, GBE1, ALKBH2, NT5C2, ACTC1, ZDHHC13, P2RY6, ACOT4, GCC1, PTGER1, CXCL2, SERPINE1, MED23, TRUB1, FOS, KDM2B, MMP9, GNPAT, MT-ND5, CYP11B1, SNRPB, PFKFB3, CCNC, SLC28A2, HCN1, SLCO1C1, ALPP, SLC19A2, PSMA2, PSME3, GPX1, GDI2, ADRA1B, PNLIP, MMAB, ACTA1, CTDSP1, RHOB, CBR1, MOCS2, PSMC1, NFAT5, RIPK4, SLC22A9, CAD, P2RY10, SELP, GATA4, AMN, H3-3B, MSH2, PRKACG, ALDH3A1, ANGPTL4, RHOG, CSF2, UPP1, UGT2B7, COG5, SGMS2, MMUT, SIN3A, EEA1, PPP3R2, FKBP1A, ISG15, HLA-B, SENP6, TREM1, NFKBIA, BIRC3, SEC11A, NAA15, CCL21, B2M, ADI1, CAV1, CHPT1, VIPR2, RARA, CD44, APOBEC4, S100A4, SLC27A3, SLC18A2, IGFBP3, ABCC3, KYAT1, AHCYL2, F11R, SLC13A2, FKBP1B, ADRA1A, PPP2CB, OPRK1, P4HA3, GDI1, MTHFD2, GLT6D1, AGPAT4, THRB, F9, DOCK11, SCARB2, PRKCE, GPR18, SLC22A2, LGALS1, PTH1R, HRH4, RTN4RL2, OXSM, NOTCH1, AMELY, CUL2, YARS1, HSD3B2, HSD17B6, STX8, IGF1R, GC, PITX3, HPRT1, KISS1, SF3B6, CSN1S1, COL1A1, DTYMK, HCK, REN, LIAS, OR1G1, HTR5A, G0S2, GLO1, TOP2B, MED19, PTPN2, SCN9A, DGAT2, XBP1, HAAO, LYZ, TRAPPC5, CA5A, HDAC6, APOA2, CES3, UROD, LCK, AP4M1, CHEK2, ALOX15, TRAPPC6A, PLA2G3, PTPN1, TDG, NCS1, ENOSF1, RHD, SMPD3, EEF1E1, PRKACB, DRD3, GPER1, GSTO1, ACLY, GPAT2, PIP5K1B, PYCR1, RXRG, SLC25A32, HIF3A, ATG5, HDAC3, COX6A1, NFKB1, PLAU, SNAPC4, NKX2-2, HSD11B2, SLC12A2, SLC18A3, PLBD1, GLIPR1, SULT1E1, GCGR, CFTR, PGGT1B, FFAR4, CLDN1, IL18, ARHGDIA, TBK1, CALM1, SRPK1, SLC25A10, ITGAM, AHCY, CHRNA1, GSTM3, MAPK1, DKC1, C5AR1, FGF7, DRD2, F10, CA3, GNE, DCTD, PTGER3, MAPK8, SLC10A2, SLC2A2, SDR16C5, TK1, SCP2, CALB2, TNFRSF11B, ARF1, CYP21A2, ADM2, RCVRN, IMPA1, NCOA3, FABP5, GNMT, HTR7, ACP1, CD1A, SLC29A3, SMPD1, AFF2, MDK, ABCC1, RBP3, CLDN7, RDH11, ANG, MSRB1, ADH6, ADA, CYSLTR2, EXTL2, GCSH, ACOT13, NCOR2, GALR1, PTPMT1, UQCR11, NME1, STK17B, NT5C3A, HSPA14, CCL8, ARSG, TDO2, MT-CO2, HRAS, CCL19, FOLR1, TPMT, ACOT7, PRNP, GPAT4, ANGEL2, RBX1, CDC6, CYP2A13, PDE4D, TFF3, PLAT, RPL3, NCAPD3, CXCR5, DPP4, MME, IL32, TNFSF13B, ADH1C, CYP7B1, PLCB1, ELOVL1, SLC27A4, LSS, SREBF1, CYP2A6, NMRK1, TRAPPC3L, INS, MMAA, RRM2, ERBB2, KISS1R, HBA2, PPT1, PAEP, ATP5F1B, ELAVL1, FGF21, STARD3, LPCAT4, RTN4RL1, SCN1B, POLE3, EPOR, DNMT1, F8, MAP3K7, GNAI2, THAP9, SULT1A4, MTR, LSM4, SUV39H1, OPRL1, TSPO, RAD9A, ADARB1, GBF1, PRSS1, CASP9, CCR8, ABCC5, HSD17B3, SIRPB1, ADCY8, KDR, PMCH, COX7C, UCP3, HSPA1B, HP, EDN1, MED21, GM2A, PHYH, HINT1, CD4, SLC22A4, NMB, MGP, SLC38A2, GRIN2D, AGPAT3, FARSB, ATP1A1, FAAH, ATP2A2, CDS1, ALAS1, PCBD2, PAPSS1, SLC6A14, GRIN3A, ADORA3, PRKACA, CDK8, THAP11, USO1, FSCN1, RABGGTA, CLK2, HTR2B, CHRM4, PTK2B, PVR, MED8, UGT1A4, SLC6A7, GPR162, HSD3B1, AR, GALR3, PNMT, LPIN1, PON2, TLR4, NTF3, PYGL, NGLY1, VRK2, AFM, GLA, SLC44A2, LY96, CHRM3, VLDLR, RETN, TRH, PNP, GPHN, RGS10, GOLGA2, CPA1, MAPK11, GPR17, PIP4K2C, DND1, ALDH7A1, CCK, CTNNB1, SOAT2, MRI1, APP, PSMA1, DECR1, ACTG1, ACADVL, ADORA2A, CHDH, AP4E1, COMT, CES5A, ADCY10, BLMH, ERP44, NRP1, GCHFR, EHHADH, IL1RN, PIN1, GPR4, IFNG, ESR1, ETNK1, GNGT1, LCN2, UCKL1, ATF4, CHUK, FOLH1, P2RY13, PSMD9, HSPA4, TRAPPC1, AMY1C, ITGA2, AGPAT5, NQO1, ACSBG2, QRFPR, PAWR, NOX1, UGT1A6, DIAPH1, CYP1B1, SEC14L3, FABP4, HPCAL1, NTSR2, PITX2, MMP3, EPAS1, RARS1, GALC, ATP6V0D1, CXCR4, NOX4, ACOT8, IGFBP2, GABRA4, CTSS, LST1, FABP2, MLNR, ABCG8, SCNN1G, PHOSPHO1, IL10, SLC44A5, ASS1, ADORA2B, ALKBH3, SNRPF, BDH2, IGF2, CBS, MC3R, ADSL, NCALD, SCIN, AQP4, OXTR, LCLAT1, MTHFD1, BBOX1, PLTP, P3H1, ISOC1, NPAS2, MED11, GLRA2, GDF15, PPARD, DYRK1A, RAD23B, SULT2A1, PIK3CG, FFAR1, ABCA1, GRP, MT-ND1, AKT1, ADCY5, CA5B, CLK1, OR1D2, SULT2B1, ACSS2, PROK1, CHST4, CNDP2, LSM12, F2R, NPY, BCO1, HNMT, PPARA, HOMER2, MLN, ADCY7, MED26, RBP7, FKBP1C, CYP3A5, DGKG, LSM3, PSMD13, ASAH2, EPHA8, GABRD, SLC19A3, MUC1, AGTR1, ACSM1, QDPR, NHP2, ELOVL4, NPFFR1, ACD, PLAAT5, SLC29A4, SLC27A5, RAB1B, UQCRQ, IRF6, ACSM2B, NMU, ACER2, ZFP36L1, HDAC7, ANGPT1, MC2R, DGAT1, C3, GABRA3, COPB1, SLC19A1, MT-CO1, TXNIP, PLA2G6, STX10, RLBP1, PTAR1, PSAP, LSM7, GNG2, PTEN, CSNK2A2, GNAI1, DCK, ATP2A1, SLC43A2, GHRL, CYP2B6, TYMP, XDH, MED13, ATL1, SCN11A, CDC42, P3H2, LMNA, EGLN2, NPBWR2, MIF, SPTAN1, CEL, AIMP1, ABCA4, PLA2G2F, RRM2B, MBOAT2, PPIG, HSD17B1, LPO, CCR6, GABRB1, PRKCG, POLE4, GABRG3, SPCS2, WWTR1, ABCG2, TRPM8, FBLL1, PSMB2, HTR2C, USF1, COX6B1, UGT1A3, AKR1C2, STAT1, XCR1, PPARG, ECM1, THAP12, CD1B, CDKN1A, IL17A, PPBP, FPR3, ME2, GALR2, F2RL3, SLC28A1, OPRM1, VIL1, GAD1, NFYC, HTR3A, FTCD, PDGFRA, APOBEC3D, GAR1, ADCY4, LIPE, BAX, COX5B, EIF2S1, NF1, HCRTR2, CDK5RAP3, IL4, BDNF, PPP1R1B, NPC1L1, DLG4, ERVW-1, P2RY11, AQP3, PDIA3, PTGDS, RBM28, SEC11C, LAT2, NT5M, ADCY9, CMA1, RORA, SPCS3, LPA, HSP90B1, AKR1C3, HIF1A, SLC1A1, TRDMT1, MED17, GPBAR1, SAR1A, PSMA6, CYP19A1, RAC1, PTHLH, GABRP, CD47, HBA1, MAT1A, PLD4, LRAT, MELTF, SYT1, MED7, MED29, SLC6A12, JAK1, NPFF, UQCRH, PENK, SLC6A18, THAP10, PLA2G10, AOX1, CD86, ATP5F1A, STAT3, ALPL, ALDH18A1, UCP2, OXCT2, LPAR3, TFF2, GUSB, HSF1, XRCC1, LTB4R, GLTP, GLRB, SST, HTR6, PAN2, YWHAZ, CTSG, PIK3R2, HCAR3, ETNK2, ACSL1, APOA1, RPS6KA5, AVP, PROKR2, MTOR, TAF1B, DDIT3, CALM3, NAGA, ALOX12, DYRK2, RDH16, COL14A1, PFAS, MAK, ADIPOQ, CCR5, SLC16A3, G6PD, PISD, FOLR2, CPB1, GPATCH1, TNFRSF10B, XIAP, CERK, GYG1, GJA1, AGPS, RLN2, PTGDR, PUS3, AVPR1A, CA4, PTGFR, LSM1, HTR1D, PIK3C2A, HCAR2, ACTR1B, BTG2, ERN1, HK1, GRIA1, CCNE1, CALCR, KCNT2, MAOA, RPS27A, RHOA, TP53, COLGALT1, SLC6A3, CALCB, NR1I3, NAMPT, ALAD, RGS19, CYP11A1, TFAM, LPIN2, UTS2R, SEC14L2, MAPDA, ASMTL, SGMS1, AXIN2, TEAD1, COQ2, KIF11, ECI2, CAT, SLC46A1, SPAM1, PLD3, ABCC4, SLC23A1, COX5A, RBP4, CCNO, TBL1X, IL2, ABAT, UQCRFS1, GABRB2, PSMD10, NFYA, GANC, ASPH, RPL9, SMAD2, GNRH2, CHRNE, NMS, SLC51A, MED27, CASP6, EPRS1, ATIC, GABRB3, CHRNA4, PRKCD, B4GALT1, ANKRD1, PREP, FBL, TRPV1, HASPIN, NR1H2, FAU, SMUG1, FHIT, HCN2, CYTH1, AMY2B, STS, SLC3A2, NFATC1, FPGS, ATG16L1, LEP, MC1R, ATF6, CALM2, ACO1, LNPEP, MOCS1, CXCL3, FNTB, P2RY12, CEBPB, ACSL4, NPR1, HRH2, H3-3A, HMGCS1, KDM2A, PGD, GDA, CLOCK, CSN3, NR1I2, PPP3CB, PPP3CA, PLD1, ADCY3, SUCLG2, PROKR1, VDR, PI4K2A, CES2, SEC14L4, ECE1, APOB, CYP2J2, LSM6, LPAR2, PLPBP, AQP2, ACBD4, ETF1, FABP3, GOLGA3, MED12, PELO, TBXA2R, MTNR1B, SLC16A1, PLA2G4F, CHD9, NCOR1, CASP1, H6PD, SCTR, CDIPT, CCNB1, HEBP1, SLC29A2, ENTPD1, CDKN1B, CACNA1H, NAPEPLD, SCT, HPSE, CSF1R, LALBA, CLPB, RNASE4, ACAT1, SLC16A2, ABL1, UGT1A9, NT5C1A, RRM1, ADRA2C, PPY, TGDS, MGAM, ORM1, PTPA, GOLPH3, CGA, CASR, CYP4F3, CHKA, S100G, ALDH1B1, NOP10, SMARCD3, RELN, GNA11, SLC13A1, SEC61G, ACOT1, PSMA5, PLIN2, PTS, BPIFA1, LPAR4, C5, SSTR2, PTH2R, RARG, GPRC5A, P2RY1, ADCYAP1R1, CCL16, CYP3A7, ALOX5, THY1, FAAH2, MLH1, PRKAB2, PLCB3, PLOD2, HNF4A, MED18, GADD45A, RYR1, CHRNB1, ACTG2, CREM, CDK2, PRKAB1, EEF1A1, SEC61A2, CHRM1, CHRND, SPCS1, CYP11B2, BGLAP, DPYD, S1PR1, HDAC9, SLC9A3, CDS2, BAK1, CCL20, ISYNA1, LMAN1, GCH1, SI, IL6, S1PR3, PLOD3, GRK2, CACNA1S, CTU1, DHTKD1, FABP7, SENP7, XPO1, TAS1R3, FURIN, OLR1, DHRS3, CPT2, ZNF148, HEMK2, SDCBP, ATP6V0D2, MED9, MED1, ACADSB, ANLN, PCTP, PROK2, DSE, SLCO1A2, TMEM185A, TGS1, ACSBG1, PSME1, MBOAT4, GAA, CYP2E1, DGKH, F2RL1, CHIT1, MSLN, UQCR10, ARFGEF2, AVIL, ALDH9A1, DIAPH2, ISOC2, ZFYVE28, COX4I1, DIAPH3, UGT1A7, FARS2, INSIG1, EBP, MPO, EGLN1, ATP5F1C, GRIN2B, GNRHR, VCAM1, KDM4A, ACADM, CELSR2, B3GAT1, SLC6A2, UGT3A1, MARS2, SLCO1B1, CEBPD, COX6C, PIGA, SULT1A2, APOA5, HINT2, SLC23A2, CYP2D6, PLCL1, EGLN3, P3H3, RARB, SDHA, PRDX6, FIP1L1, CYP24A1, NAPRT, DPYS, MUC5B, B3GAT3, FOXP3, ARF6, TJP2, TFB2M, P2RY2, DRD1, FPR2, NCOA6, IKBKB, FADS6, MAPK9, NT5E, RGS2, BID, PLA2G2C, PNPLA4, CA7, STK24, ST14, RAC3, SELE, S100B, SPTLC1, SARDH, OPLAH, DHCR7, RGR, IAPP, PSMB10, ACKR3, DUT, DLST, UBC, IL13, GBA1, AKR1D1, ZNF79, ELOVL6, LHCGR, TSC2, CD1D, IL12B, DNAH8, MAT2A, PRKCB, CLDN4, FADS1, CEPT1, PIP4K2B, CXCR2, CA12, HAO1, PSMC4, EGR1, RPL3L, ADH7, BANP, CYP3A4, DHRS9, RGS20, ADM, AURKA, PLIN3, HLA-C, MED22, P2RY4, SLC26A3, CYTH2, TRAPPC6B, PARP1, DUSP1, B3GAT2, NGF, CYB5B, AKR1B1, PSME2, NMUR2, KCNN4, CTRB1, SREBF2, CYP2C19, METAP1, BDKRB1, GLP1R, NPS, OXGR1, DMGDH, FAR2, SLC43A1, PSMF1, RORB, CA9, ELP1, SLC38A1, PSMB3, GPCPD1, ALB, GABRG2, RAD1, MCL1, PIM1, TNF, NPB, AMELX, MDM4, PROCR, PRKCA, SLC22A5, NDC80, ACBD5, RAB9B, HGS, LCAT, PLG, PSENEN, AICDA, MTHFR, PTPN11, ING2, RIDA, NQO2, CALR, SLC44A3, ARSK, CES1, PPIB, ABCG5, PLA2G4A, PCBD1, SLC27A1, SDHC, CUL3, CYP2C9, APLN, RPS6KA3, GCC2, FTH1, SLC13A3, PSMC5, KCNK1, SRC, PDLIM7, PITX1, DDX6, PSMC6, ADCYAP1, L3HYPDH, ACO2, CYCS, PSMA7, NPBWR1, PEPD, RNASE1, EPHB2, RXRA, ASAH1, PTGER2, ROS1, AMACR, P4HB, ADRA1D, ACOX3, ITGAL, RABGGTB, MAT2B, MAPK13, MBTD1, ESR2, RXFP4, GSTM2, GSN, EFL1, ACTR1A, MUTYH, PSMA3, NNMT, GSS, NR1H4, HSP90AA1, PLCB2, SLC22A8, PLB1, VHL, SHMT2, SLC52A2, AADACL2, ACVR2B, FZD8, P4HA1, ABCA7, DEK, TH, PAFAH1B1, FHL2, ADK, COL3A1, URM1, TEAD4, RGS6, ADCY2, ACSL6, C8G, AKR1B10, FH, BMP4, NRF1, DIO2, CALCA, CCL2, NKX2-8, ACOX1, ACOT2, RGS14, OXCT1, SLC5A8, GUCA1A, CASP7, KLF4, CRHR2, CDK6, THAP7, PSMB1, VIPR1, PON1, GART, NISCH, LCT, HCAR1, HTR1F, SCNN1A, NFE2L3, RGL1, CYP51A1, UQCRC1, CXCL6, MYOG, CYP27A1, CREB1, SLC44A4, FADS2, ADAT3, CSNK1D, HRH3, NR3C1, NDRG2, ADRB1, PRKG1, RGS7, SLC27A6, UGT2B15, PTGS1, PMP2, TPO, FAH, CCL4, PLA2G5, CSNK2A1, GCLM, RBP1, KCNQ4, HTR4, HNF4G, UGT1A5, ERN2, ARF5, SULT1A1, FDFT1, RAN, ARSJ, XRN1, PTGIS, GHRH, NOS1, AMY2A, GLRA1, MAPKAPK2, GSTP1, PECR, PRSS8, MAPK3, GRPR, CTH, NPC1, PTDSS1, CDA, PRKAR1A, LTF, ETFDH, CHRM5, HPGDS, TEAD3, JMJD6, PRF1, MBL2, C3AR1, TUFM, TAC3, SOAT1, NDUFA1, FOSB, PRSS3, ATP5PD, XPNPEP1, SRSF2, P4HA2, MDH2, GSTA2, SUCLA2, GRIN1, TEAD2, GABRE, NPPA, ADAR, BPI, PIK3CB, AGPAT1, APRT, RB1, COQ3, SLC7A5, PSMD12, SLC2A1, CCL28, ODC1, LHFPL5, CTCF, PLD6, GABRG1, ME1, ACACA, AFMID, PSMD4, TXNL4B, GALE, MAPK12, ACSL3, ABCC11, CHAT, BHMT2, ISG20, RYR2, GRIN2C, CXCL9, DHODH, CYP4Z1, UMPS, TBC1D1, PEMT, RELA, YARS2, GLYAT, CA14, CKB, ATP2A3, JAK3, ANXA1, TRIB3, NRAS, GABRQ, PYY, ABCB1, PLA2G4C, NPY2R, TACR3, PCNA, PRKCZ, LPCAT1, PREPL, ADA2, NPY1R, KLRK1, EGF, SPTBN5, FTL, AGTR2, GPR132, LYPLA1, UTS2B, E2F1, LTC4S, PIP5K1C, RDH10, LPCAT3, GHRHR, CYC1, PTDSS2, ABCC2, LIPT2, RETSAT, INPP5B, SMPD4, ALDH1A1, CEBPE, AVPR1B, CCL25, SCN4B, EIF2S3, METAP2, UCK2, GABRA1, AMPD1, HBB, SLC5A2, GAST, GNA14, PTGR1, TGFB1, PSMA4, OPN4, CLEC2B, NOS2, MED10, PDYN, CYP17A1, LIPA, CDK19, SUCNR1, BCHE, MCHR2, MSMO1, MED6, TTPA, PSMD5, SLC22A7, NPW, CCNF, RDH5, HPD, MED25, CELA1, ADCY6, LPL, SULT1B1, CD69, GOLGA7, NR3C2, LPAR6, VN1R1, SCARB1, SRD5A2, MT-CO3, TBL1XR1, FDX1, NR0B1, SLC22A3, MTAP, AHCYL1, IQGAP1, CDH1, MED30, PTER, SOD1, CSNK2B, MUC2, CRYL1, PYCR3, PLA2G12B, GNA15, PDX1, IDS, NMUR1, GALM, COX7B, PIP4K2A, PPP3CC, H3-4, UGT1A8, CAPN11, ADO, UTS2, HBG2, ATP8A1, TAS1R2, MT-ND4, RGS1, CCNG1, FMO3, TGFBR2, ERAP2, SLCO4C1, GRK5, TACR1, ARSD, DBH, RAB5A, PSMD7, MDH1, PYGM, SEC61A1, ALPG, HSD11B1L, GGT6, DARS1, CCL3, MED16, MSRA, ARF3, PIK3CA, RPL11, CTSC, KCNMA1, DYRK3, RGS4, SCN5A, HDAC2, OGG1, H2AX, F12, POLE, LSM2, FSHR, CXCL1, SLC51B, ACHE, UGT2B17, UGT2B10, PGR, POLB, ITGB2, APOBEC3H, CXCL8, BCR, ABCD1, GNAQ, PLA2G1B, PKIA, NR5A1, GCLC, DHFR, SEC61B, ADGRE2, PSME4, RPE65, SLC22A12, SUCLG1, TIMP2, SEC14L1, CX3CL1, PIP5KL1, UCK1, GPRC6A, GABRA2, PDCD4, TAAR1, PRKAA2, KHK, ALDH2, CRABP1, SNRPN, RAB7A, SSTR1, OTOF, GOT2, ADAM23, CNR2, PTGS2, GPR65, PSMC2, ALDH1A2, PPIC, EGFR, TACR2, DGKA, ATOX1, GNB1, CYP4A22, PMPCB, PTGDR2, F3, STAR, IL3, SLC5A7, TCN2, PIGM, GAK, BPNT1, UNG, ERAP1, SLCO3A1, CREBBP, GDNF, CDKN2A, HRH1, SHMT1, COX7A1, MMP1, CMPK1, HADHA, CA1, TRPA1, ABCB4, PDC, DAO, MED13L, LHB, IL12A, UGT1A1, SF3B1, SLC15A1, IFNGR1, SMAD3, POMC, ANXA7, SLCO2B1, CCL5, NTS, EDNRB, IL5, ADRA2B, UBA52, RDH12, FARSA, VAMP2, OPRD1, HLCS, CYP26A1, CAMP, SNRK, CYP7A1, PPP2CA, SSTR4, RGS18, ADIPOR2, TSHR, CYB5A, MSRB2, PTGIR, NLE1, ADH5, SLC16A7, SIRT1, PCSK1, CTPS1, AP4B1, PRDX5, PPIF, EPX, SCN2B, TRERF1, ABCB11, TYMS, MT-CYB, MAPK14, CCR3, NFE2L2, SOD2, FUBP1, FNTA, DLD, MED31, POR, CTSB, IGK, OTC, SRPK2, KNG1, CXCL5, SLC5A12, SLC29A1, HMGA1, MMP2, ESRRG, SCN4A, RDH13, PLOD1, SCN10A, GRIN3B, HSPA2, PMM2, HLA-A, SERPIND1, SLC27A2, TAAR5, FFAR2, PAICS, SLC6A15, ACTA2, THAP4, GSTA4, GPR68, NGFR, UGT2B4, UGT1A10, SLC6A4, S1PR4, NMBR, PRKCI, PEBP4, GPR55, GGACT, HTT, BMP7, F13A1, TNFRSF10A, TFRC, TMLHE, ALDH5A1, ABCC10, SETMAR, GNAI3, RDH8, IDH1, PSMD6, CDX2, NAA38, KRAS, APOBEC3G, PLA2G2D, HTR1E, LOX, ALDH3A2, PFKFB4, EDN2, MAOB, PIK3R1, POLA1, ADORA1, LAP3, SPTLC2, ATP11A, E2F3, YME1L1, CCR4, PPP1CC, PRKAR2B, IDH2, ENDOG, APOBEC1, QPRT, ARSL, ALDH3B1, RNASE3, GGH, GYG2, HAL, HSD11B1, PITPNA, GABRA6, HELZ2, GAL, TGOLN2, GSTA1, GHSR, ANXA5, CD1C, SERPINH1, CS, HTR1B, TPP2, NAT1, GAPDH, CEBPG, AGO2, ALOX15B, GRIN2A, RBP5, PCSK5, NMT1, MC4R, AGPAT2, PTAFR, CYP2C8, TBXAS1, PEX11A, AZGP1, RXFP2, KDELR2, FGFBP2, PAX4, CHFR, GGT7, PIK3R3, NOP14, IGLL5, CLPS, MED20, ALDH1A3, DIMT1, SPATA13, SDHAF1, RAB3A, RPL18, LDLR, OGDHL, PSMB11, CRABP2, CDK4, PSMD11, ADRB2, S1PR2, FAR1, SYK, RXRB, HTR1A, MTNR1A, ELOB, MLXIPL, HCRTR1, RPS6KB1, CYP4A11, IL4I1, FLOT1, PPIA, CACNA1C, VIP, RDH14, PTH2, CRH, AP1B1, GCG, CA6, SIRT7, MMACHC, RHO, THAP2, RPL35, APH1A, GSTA3, CD36, CLK4, NT5C1B, SC5D, PSMD1, CYP4F2, NT5C, RPS6KA1, PAH, PSMB5, ELANE, PPARGC1A, RNMT, PSMA8, NPY5R, PDE5A, EMP2, CD1E, BACE1, DHRS4, SNUPN, CLEC4E, UGDH, TRPV3, MC5R, NCF2, MYH14, OR6A2, FZD5, GGCT, UBE2D2, TRHR, APAF1, AGT, QRFP, PTK2, MED4, ACSS1, TNNI3, EP300, TAT, CYP1A1, HACL1, PIGG, HSD17B2, THAP5, SCN2A, PYCR2, PLA2G4D, ANGPT2, THAP1, PSMB7, BDKRB2, S1PR5, DDC, SPP1, SLC10A6, PCYT1B, BIRC5, GIP, F2RL2, SPON1, MCHR1, AIMP2, TTR, NCOA1, JUN, NCOA2, PLIN5, CYP1A2, NPEPPS, KDELR1, C1QTNF5, GOT1, SLC15A2, NPFFR2, PLD2, COX8A, HMOX1, AKR7A2, IL2RA, AXIN1, ADRB3, UPP2, P2RY14, SLCO2A1, PCYT1A, TEC, NDST1, PARS2, POLE2, IL1A, HCRT, ACE, KLK3, SHBG, TRAPPC2, PSMB6, NPSR1, TOP1, PRL, PNOC, EDNRA, SNRPD2, FECH, MED24, HTR2A, CCN2, PYGB, MYH9, SLC6A1, PLA2G4E, HMGB1, LTA4H, GPAM, CLEC4A, QPCT, TAC1, LARS1, GLUL, ARSH, IRS1, ALDH1L1, PLA2G2E, TPP1, SCD, PIK3IP1, OXER1, SDHD, KRT1, UQCRB, MYOD1, NFYB, FGR, PCYT2, SCD5, OXT, ACACB, DBI, PTGES, SP1, EIF2AK2, SQLE, SLX1A, CCN1, ATG7, PLA2G4B, CASP8, FABP6, CPT1B, INSR, CTSE, PRKX, CXCL11, UNC119, BCL2, CHKB, PSMD2, GABRA5, ACSL5, SCN7A, SSTR5, YWHAE, GLP2R, PON3, ITPR1, DYRK1B, PIP, PMM1, CCKBR, PSMD14, HIF1AN, APLNR, AHR, PCSK6, EIF5, LOC102724197, MTHFD1L, EIF2AK3, NR1H3, SULT1A3, TXNRD1, SSTR3, DCX, APOM, HSPA1A, BDH1, CUBN, CD55, DRD5, AIFM1, PTGER4, CTPS2, TLR2, XCL1, F2, AVPR2, HUS1, TRAPPC3
